Gene lists read by software from the paper's tables and supplementary files (Rummagene). Names were converted to human gene symbols, whatever the organism studied; row order is not kept.

Genes (8): ASTN1, ASTN2, MAP2, PAX6, RPS18, SPATA18, TUBB3, ZNF558
Column: 41398_2024_2962_MOESM1_ESM.docx-1-Targets

Genes (1051): AARD, ABCA1, ABCC6, ABHD1, ABHD14B, ACCS, ACER1, ACOT1, ACOT11, ACOT4, ACRV1, ACSL6, ACSS1, ACSS3, ACTRT3, ADAM12, ADAM22, ADAMTS14, ADAMTS7, ADAMTSL1, ADAMTSL4, ADAMTSL5, ADGRA2, ADGRD1, ADGRF1, ADGRV1, ADRB1, AFF2, AFF3, AFP, AGPAT4, AKAP17A, AKAP3, ALDH1L1, ALKBH8, ALPK1, ALX4, AMBP, AMER2, AMOT, AMPD3, ANKDD1A, ANKRD12, ANKRD34B, ANKRD35, ANXA11, ANXA6, APBA1, APBB1IP, APELA, APOBEC3C, APOLD1, ARFGEF3, ARGLU1, ARHGAP24, ARHGAP25, ARHGAP28, ARHGAP33, ARHGAP4, ARHGAP40, ARIH2, ARMCX4, ARVCF, ASPHD2, ASPNAT, ASTN2, ATAT1, ATCAY, ATF3, ATF7, ATF7IP2, ATG12, ATG2A, ATG4A, ATMIN, ATP2B3, ATP6V0A4, ATP8A2, ATXN3, AVP, B4GALT1, BACH2, BAIAP2L2, BANK1, BATF2, BBS1, BBS4, BCAN, BCAS1, BCL11A, BCL11B, BCL2L10, BCR, BEST4, BHLHE23, BICC1, BIK, BLCAP, BMF, BMP1, BMPER, BNC1, BNC2, BRSK1, BSPRY, BTG1, BTG2, BTK, BTN2A1, C10orf143, C18orf32, C1QTNF4, C1orf226, C22orf15, C22orf39, C2orf72, C5orf63, C6orf132, C6orf52, CA9, CACNA1G, CACNA2D1, CADPS, CALY, CANX, CAP2, CAPN6, CARD10, CARTPT, CASKIN1, CASS4, CAT, CAVIN3, CBX4, CCDC102A, CCDC148, CCDC149, CCDC169, CCDC178, CCDC183, CCDC27, CCDC33, CCDC39, CCDC42, CCL14, CCM2L, CCNP, CD14, CD2, CD200R1, CD248, CD3E, CD44, CD72, CD8A, CD8B, CDC42EP2, CDC42EP5, CDC50B, CDH1, CDON, CDRT15, CDY2A, CEBPD, CELSR1, CENPN, CEP85L, CERT1, CFAP45, CFAP57, CFAP65, CFAP74, CGAS, CHAC1, CHCHD2, CHN2, CHRM3, CHST12, CHST6, CILP, CILP2, CIRBP, CLDN23, CLDN4, CLDN7, CMKLR1, CNDP1, CNGA3, CNGB3, CNKSR3, CNOT1, CNTN5, CNTNAP2, COL1A2, COL21A1, COL3A1, COL4A6, COL5A1, COL8A2, COL9A2, COMT, CORO2A, COX6B2, CPXM2, CPZ, CRB2, CRYAA, CT83, CTCFL, CTNNA2, CTNNA3, CTSK, CTSZ, CTU2, CUBN, CUZD1, CX3CL1, CXADR, CXCL12, CXCL16, CXCL2, CXCL3, CYB5R3, CYP17A1, CYP26B1, CYP39A1, CYP3A7, DACT2, DAGLA, DDR2, DEF8, DHDH, DHX58, DIABLO, DIPK2B, DISP1, DISP3, DLEC1, DLGAP1, DMKN, DMRT2, DMRTA2, DNAH9, DNM1, DNM3, DOCK9, DPEP1, DPT, DSC2, DUSP16, DUX4, DYNLT3, DYNLT5, DZIP3, E2F7, EBF3, EDN3, EDNRA, EDNRB, EFEMP2, EFHB, EFHC2, EGF, EHHADH, EID2B, EIF2S2, ELFN1, ELK1, ELMOD3, EMILIN1, EMILIN3, EML4, EMP2, EMX1, EMX2, EN2, ENTREP2, EPB41L3, EPCAM, EPHA1, ERICH3, ERLEC1, ERV3-1, ERVMER34-1, ESPNL, ESRP1, ESRP2, EVC, EVC2, EVPLL, EYA4, F2RL1, F7, F8A2, FAM131B, FAM133B, FAM177B, FAM20C, FAM234A, FAM24B, FAM3B, FAM90A1, FAP, FBLIM1, FBN1, FBXO22, FBXO32, FBXO4, FBXO43, FCGR2B, FCN3, FGA, FGD4, FGD5, FGF20, FGFBP2, FHIP1A, FHIP2B, FHL2, FKBP9, FLI1, FLNC, FLRT3, FMO5, FOLR1, FOSB, FOXA2, FOXB1, FRAT1, FREM2, FRMD5, FSIP2, FST, FXYD1, GABRB1, GABRP, GAD2, GAGE7, GALNT17, GALNT9, GALR3, GARIN1B, GATA5, GDF6, GGTLC1, GHRH, GHSR, GIGYF1, GIMAP5, GJB7, GK, GLCE, GLI4, GLT8D2, GNAT2, GNG11, GNG2, GNG3, GNGT1, GNRH2, GP1BB, GP6, GPA33, GPATCH3, GPC3, GPC4, GPC5, GPC6, GPER1, GPR150, GPR161, GPR183, GPR20, GPSM1, GREM2, GRIK1, GRIK2, GRIK3, GRIN3A, GRM2, GSE1, GSTA5, GSTO2, GTF2IRD2B, GXYLT2, GYG2, GYS2, H1-3, H2AB1, H2AC11, H2AJ, H2BC15, H2BC21, H4C16, H4C7, HAAO, HAND2, HAPLN1, HBD, HCAR2, HCN2, HELLS, HERC2, HES6, HGF, HHIPL1, HIGD1A, HLA-A, HLA-DMB, HLA-DOA, HMCN1, HMSD, HMX1, HNRNPH1, HOXB2, HP, HPCAL1, HPD, HPR, HPS5, HPSE2, HRK, HS3ST3B1, HS3ST4, HS6ST2, HSBP1L1, HSD17B3, HSPA12B, HSPA2, HTR1E, HTRA1, HYI, HYKK, ID1, IFI27, IFNLR1, IFT25, IFT27, IGF1, IGF2, IGFBP6, IGSF21, IGSF9B, IKBKE, IL17RE, IL18R1, IL1R1, IL3RA, ILDR2, IQCJ-SCHIP1, IRS1, ISM2, ITGA4, ITGA9, ITGB6, ITM2A, ITPRID1, ITPRIP, IVL, JAG1, JAM2, KALRN, KAT7, KCNA1, KCNC4, KCNE3, KCNE5, KCNH8, KCNJ13, KCNJ15, KCNJ18, KCNJ3, KCNMA1, KCNN2, KCTD14, KCTD7, KDF1, KDM5A, KHDC1, KIAA0040, KIAA0825, KIAA1217, KIAA1614, KIN, KLF11, KLF13, KLF5, KLF9, KLK10, KLK6, KLRC1, KLRG2, KRT19, KRT39, KRT80, KRT83, KRTAP5-1, LACTBL1, LAMA4, LAMC2, LAT2, LBX1, LCE1C, LCE3D, LCP1, LDB3, LDLRAD4, LEMD1, LGALS9, LGI3, LHFPL6, LHX3, LIMCH1, LIPG, LMOD2, LMX1B, LNPEP, LNX1, LPAR4, LPP, LRAT, LRCH1, LRFN5, LRG1, LRIT2, LRMDA, LRP11, LRP1B, LRP8, LRPPRC, LRRC19, LRRC32, LRRC58, LRRTM2, LTBP3, LYL1, LYNX1, LYPD1, MAGEA2B, MALRD1, MAML1, MAML2, MAOB, MAP3K13, MAP3K6, MAP4, MAPK13, MAPK15, MARS2, MAS1L, MATN1, MATN3, MBD1, MC5R, MCTS2, MCUR1, MDGA1, MEIS3, MEOX1, MEOX2, METTL24, MEX3D, MFAP5, MGA, MICOS10-NBL1, MID1, MIER3, MINAR2, MLEC, MME, MMP11, MMRN2, MOB1B, MOCOS, MON1B, MOV10, MPP1, MPPED2, MSANTD4, MSI2, MSL3, MSMO1, MSMP, MSRB3, MTCL1, MTHFD2L, MTUS1, MUC12, MXD1, MXRA5, MXRA7, MXRA8, MYF5, MYF6, MYH15, MYLIP, MYLK4, MYMK, MYO3A, MYO7A, MYOM2, NAALADL1, NADK, NBEAL1, NCKAP5, NDUFS7, NEBL, NEFL, NEK10, NEK11, NEK6, NFAM1, NFE2, NFIB, NFIC, NFKBIL1, NHLH2, NHSL1, NID2, NKX2-5, NKX2-6, NKX6-2, NLGN4Y, NLRC3, NOL4, NOTCH1, NOTO, NOVA1, NPB, NPC1L1, NPHS1, NPNT, NPY1R, NR0B1, NR2E3, NR3C1, NRARP, NRK, NRTN, NT5DC4, NT5E, NTF3, NTF4, NTMT2, NUAK2, NXPH3, NYNRIN, OBP2B, OBSCN, ODAD3, OGFR, OLFML1, OMA1, OR2M7, OR4A47, OR4P4, OR4X2, OR51I2, OR5A2, OR6M1, OR8A1, OSBPL3, OSR1, OTOP3, OTP, OTULINL, OXER1, OXTR, P3H2, PABPC4L, PAQR5, PARP11, PARP9, PATJ, PAX6, PBX3, PCBP3, PCDH15, PCDH17, PCDH20, PCDHA2, PCDHB16, PCDHGB3, PCDHGB7, PCED1B, PCOLCE, PCSK1N, PCSK5, PCYT1B, PDE11A, PDE6G, PDGFRA, PDGFRB, PDPR, PDZD2, PDZRN3, PEA15, PER3, PEX3, PEX7, PGAM2, PHAX, PHF21B, PHYHD1, PI15, PI4KA, PID1, PIEZO1, PIGC, PIK3AP1, PIK3C3, PIP4K2B, PITX1, PLA2G2C, PLA2G7, PLAAT4, PLB1, PLBD1, PLEKHG3, PLEKHH1, PLP1, PLPP4, PLXDC2, PMCH, PNCK, PNMT, PNOC, POGLUT3, POPDC1, POR, POTEB3, POTED, POTEI, POTEM, PPA2, PPDPF, PPP1R17, PPP2R5B, PRB1, PREX2, PRIMA1, PRKACB, PRKCH, PRMT8, PROK2, PROS1, PRR18, PRR36, PRRX1, PRSS8, PSAT1, PSMB8, PTGER3, PTGR3, PTPN3, PTPRC, PTPRCAP, PXMP4, QKI, RAB11FIP1, RAB11FIP2, RAB12, RAB25, RAB39B, RAB42, RARB, RARRES2, RASD1, RASEF, RASGRP4, RASSF3, RAVER1, RBMS1, RBP2, RC3H2, REC8, REG3A, REPS2, RETNLB, RETSAT, RGMB, RGPD1, RGS10, RGS9, RHOH, RHOJ, RNF135, RNF207, RNF32, RNPEP, ROCK2, ROR1, RRBP1, RSPO1, RSPO3, RSPO4, RXFP3, S100A5, S100G, S1PR3, SACK1A, SACK1F, SANBR, SATB2, SAXO1, SAXO6, SBNO2, SCARF2, SCD, SCGB3A1, SCLT1, SCN2B, SCUBE1, SDK1, SEBOX, SEC14L6, SELENOV, SEMA3A, SEMA3D, SEMA4G, SERAC1, SERP2, SERPINB4, SERPINB6, SERPINF1, SERTAD4, SFTPA1, SFTPD, SGCD, SH2D4A, SH3BP2, SH3PXD2A, SHISAL2A, SIM1, SLC13A3, SLC15A4, SLC17A9, SLC18A2, SLC1A7, SLC22A5, SLC24A1, SLC24A4, SLC25A2, SLC25A47, SLC2A3, SLC2A5, SLC30A4, SLC30A8, SLC35G5, SLC39A5, SLC45A1, SLC49A3, SLC5A7, SLC6A1, SLC6A2, SLC6A8, SLC8A1, SLC9A7, SLFN12, SLFN13, SLIT1, SLIT3, SLITRK1, SLITRK6, SLPI, SMARCA2, SMCO1, SMIM10, SMIM35, SMIM43, SMOC1, SMPDL3B, SNRPA, SNTA1, SNTG1, SNX24, SNX25, SNX8, SOCS3, SORD, SOST, SOX14, SOX6, SP100, SP140, SPAG17, SPAG9, SPATA31E1, SPATA6L, SPIN4, SPINK1, SPINT1, SPINT2, SPMAP1, SPOCK3, SPON2, SPTB, SPTBN1, SPTLC3, SRGAP2, SSBP3, ST6GALNAC3, ST8SIA1, STARD8, STIM2, STK17A, STPG4, STRA6, STXBP2, SULF2, SUSD4, SVEP1, SVIL, SYN1, SYNPO, SYNPO2, SYT13, SYTL2, TAAR8, TAS1R3, TAS2R10, TAS2R60, TBC1D2, TBX18, TBX2, TBX5, TCEAL7, TECR, TES, TGFBI, THBD, THEM6, TIA1, TLCD2, TLE6, TMCO4, TMEM119, TMEM120B, TMEM132B, TMEM165, TMEM169, TMEM235, TMEM252, TMEM266, TMEM278, TMEM88, TMX4, TNFRSF18, TNFSF12, TNRC18, TNS1, TOR4A, TP53AIP1, TPMT, TPSG1, TRABD2B, TRANK1, TREM1, TRIM24, TRIM46, TRIM51, TRIM58, TRIM61, TRIM67, TRIM8, TRIM9, TRPA1, TRPV1, TSC1, TSC2, TSHZ1, TSPAN7, TSTD1, TTC34, TUBA1C, TUBA3C, TUBB2A, TWIST2, TXNRD2, TYW2, UGT3A2, ULK2, UNCX, UPP1, UQCRB, UTRN, UTS2R, VAMP8, VANGL1, VEGFD, VPS9D1, VSTM2A, VSX1, VWA5A, VWA5B1, VXN, WDR72, WFIKKN1, WIPF3, YY2, ZACN, ZBED11, ZBTB41, ZC3H12D, ZDBF2, ZFP42, ZFP57, ZFTA, ZHX3, ZIC5, ZIM2, ZNF100, ZNF133, ZNF177, ZNF248, ZNF25, ZNF273, ZNF300, ZNF316, ZNF329, ZNF347, ZNF367, ZNF383, ZNF404, ZNF451, ZNF467, ZNF470, ZNF487, ZNF488, ZNF502, ZNF536, ZNF558, ZNF561, ZNF562, ZNF582, ZNF585A, ZNF585B, ZNF596, ZNF597, ZNF619, ZNF658, ZNF677, ZNF684, ZNF697, ZNF705G, ZNF747, ZNF75A, ZNF836, ZNF880, ZNF888, ZPLD1
Column: 41398_2024_2962_MOESM2_ESM.xlsx-Sheet1-Unnamed_12

Genes (51): AHCYL1, ARID3B, BLCAP, CAMKK1, CCNL1, CCNT1, CEBPA, COLEC12, COX7A2, DUSP1, ENC1, FCMR, FMN2, GABPB2, GGPS1, H3C14, H3C15, H4C14, H4C15, LRFN3, LSG1, LSM3, LSR, MT-ND3, MT-ND4, MT-ND4L, NFATC4, NNAT, PAK1IP1, PDLIM5, PFDN1, POLR2J3, PSME3IP1, RPL37, SEC22B, SF3A3, SGTA, SLC9D1, SPATA18, TES, TXNRD1, WHR1, WTAP, ZFP14, ZNF146, ZNF225, ZNF233, ZNF428, ZNF461, ZNF529, ZNF571
Column: 41398_2024_2962_MOESM5_ESM.xlsx-Sheet1-supplementary_Table_8

Genes (51): AHCYL1, ARID3B, BACH1, BLCAP, BORCS7, BRSK2, CAMK2N1, CCNL1, CEBPA, DDHD1, FCMR, FMN2, FXYD5, H3C14, H3C15, H4C14, H4C15, INTS11, KDM5C, MED29, MT-ATP6, MT-ATP8, MT-ND1, MT-ND2, NFATC4, NNAT, PAK1IP1, PDLIM5, PFDN1, PPP1R26, PSME3IP1, PUSL1, RASA4B, RHEBL1, SEC23B, SGTA, SLC9D1, SPATA18, TES, TSPAN8, UCN, XPO7, ZFTRAF1, ZNF233, ZNF391, ZNF461, ZNF529, ZNF566, ZNF569, ZNF585A, ZNF780A
Column: 41398_2024_2962_MOESM5_ESM.xlsx-Sheet1-Unnamed_3

Genes (51): ABCA7, AHCYL1, ALPI, AQP5, ATG5, B3GNT4, BTBD8, CHMP7, CLDND2, COL23A1, COPRS, CRTAP, DERL2, DOK1, FCMR, FMN2, FOXO3, FRG2, FRG2C, GOLGA6L10, H3C14, H3C15, H4C14, H4C15, INTS11, ISOC1, JAK1, LILRA5, MRPL15, NFATC4, NXPE3, PCMT1, PCNA, PDCD6, PDLIM5, POFUT2, PPAT, PUSL1, RPP30, RUMY3, SF3B6, SGTA, SPATA18, SYMPK, TBC1D4, TMEM255A, TNRC6B, TSPAN8, UGP2, ZNF552, ZNRF3
Column: 41398_2024_2962_MOESM5_ESM.xlsx-Sheet1-Unnamed_6

Paper: PMC11148150
